Paper: PMC7997285
Gene lists read by software from the paper's tables and supplementary files (Rummagene). Names were converted to human gene symbols, whatever the organism studied; row order is not kept.

Column: viruses-13-00377-s001.xlsx-1810XX_Data-Unnamed_2
Caption: Click here for additional data file
Genes (291): RPL15 MON2 OLA1 CTTN CAND1 SFPQ NUP155 RPL3 MRPL23 RPL4 DRG1 RRS1 PRPF6 DHX15 KRT9 HSPA9 RUVBL2 ARF3 NONO PCCB RBM17 RPL27 ARF4 RBM34 PKM GATAD2A PCBP2 MAP1B DDX5 FLNA RPL7 SUGT1 LTV1 PES1 RPS7 RPL8 RPL10 HSPA5 H3C15 RPS27A GCN1 RPS13 EEF2 YTHDF2 CHERP COPB2 PFKL TRIM28 PUF60 MAP4 HNRNPAB DHCR7 EIF3G HSD17B12 DCTN1 MCCC1 PCCA IMMT TCOF1 PDCD6IP RPS4X NOP2 RPL31 AHNAK DDX21 KRT2 RPS15A RACK1 H2AC4 XPO1 RPS6 RPS24 DDX50 HNRNPA0 COPA HSP90B1 SON H2BC15 EIF2S3 ABCF1 DHX9 PRP4K EEF1A1 RRP12 TARDBP PRKDC CCT4 SRRM1 SLC25A3 IQGAP1 PSMD3 RPL23A EIF5B RPL36 NPM1 NUP205 SUPT16H PSMC4 TUBG1 LDHA PDLIM1 MDN1 RPL32 AP3D1 VDAC2 U2SURP RBM25 RPL9 PDCD11 CDK1 RPS18 RPL18A IGF2BP3 PHB2 MYH9 C1orf35 HNRNPU EIF3D CCT3 SURF4 RPL13 FTSJ3 EIF3A RPL18 KRT1 ATP5F1A STRAP BAZ1B RPL5 TSR1 IRAK1 TCP1 EIF4A1 IGF2BP1 PRKCA CCT8 RPL19 FASN H4C1 MYH10 SEC61A1 RPS3A ATP5MF NUMA1 TUBA1B ACSL3 ATP5F1C JUP RPL17 EIF4B MCM7 SF3B1 HSP90AB1 CBX3 STOML2 TRAP1 RPS14 RPL21 GNL3 EPRS1 RPL28 FN1 NAP1L1 RPL24 UBAP2L RPL22 RPS23 GPATCH4 NUP214 TOP2B H1-1 HNRNPA1 NAT10 YTHDC2 RPS3 TUBGCP3 FBL RANBP2 NOC3L RBM14 H1-10 CSDE1 RBBP7 DHX29 DHX30 SMCHD1 PHB1 SF3B3 NT5DC2 RPS26 LARP1 ANXA2 ENO1 SMC3 RPL14 RPS8 HNRNPM DKC1 HNRNPC MACROH2A1 RSL1D1 BMS1 PARP1 TMEM41B NACA RIF1 XRCC5 GAPDH ALDH18A1 DDX3X DARS1 RPS9 MYBBP1A EIF4G1 MTA2 RRBP1 STAU2 DNAJC9 ILKAP TLN1 EEF1G URB1 TJP2 UBA1 RPL7A RPL27A EIF5A LARS1 RPL13A HNRNPF CCT7 ZC3HAV1 NOP58 GMPS RPS11 ABCD3 NUCLEOLIN GTPBP4 TOP1 GPATCH8 SMARCA5 IRS4 HDLBP CCT5 HSPA1A SND1 YBX1 ATAD3A RPL26 NSFL1C HNRNPH1 TUBB CSE1L RPS16 TUFM DDX54 HNRNPK RBBP6 RPL11 RPS2 NUP188 HUWE1 KRT10 RAN NOP56 ALB HACD3 SMC2 PC PRPF8 AP2A1 SFXN1 RPL23 CTPS1 CCT6A SLC25A5 VIM GNL2 RPL30 RPL6 RPS27 CFL1 CLTC MB21D2 G3BP1 STAU1 CSNK2A1 DYNC1H1 NCLN GTF2I POLRMT

Column: viruses-13-00377-s001.xlsx-1812XX_Data-Unnamed_2
Caption: Click here for additional data file
Genes (354): ETF1 SURF4 NOLC1 UQCRC1 PRPF19 XRCC6 SRSF1 ANXA2 SLC1A5 CHERP EIF2B4 AP3D1 GEMIN4 EFL1 PHF3 MCM2 ABCD3 USP39 BRD7 HNRNPM EIF4G1 NUFIP2 YTHDC2 C1QBP RPL10 PRKRA ZNF512 TCOF1 NAE1 SMARCC1 SCAF1 NSFL1C RARS1 ARL6IP4 PARP1 MED19 RPS15A IGF2BP2 LCOR HP1BP3 PSMD3 WDR77 DDX10 NT5DC1 MRE11 NUP153 HNRNPK USP16 ERBIN RRP12 ATP5F1B DDX24 LTV1 SUPT16H DDX17 NUP214 COPG1 NIFK TOP2A CSNK2A1 SLIT2 RPS24 GNL3 RPL23A ACTL6A ATP2A2 DNAJA1 PCCA BPTF HEATR1 EDC3 TMPO GRWD1 H2BC18 NDUFS7 SRRM1 PTBP1 SERPINH1 WDR46 SRPRA SAP30BP RPL18 SMARCA4 PDLIM5 NAA40 CPSF6 NOC3L NUDT21 PSMC4 RUVBL2 ARID2 RPL18A XPOT PEG10 GTPBP4 RBM15 EIF4A1 TAF6 STIP1 HNRNPA1 KNOP1 LARP1 SNIP1 CD2BP2 RPL27A HNRNPL ACLY AP2M1 EEF1G ATXN2L CHD6 PRKAR2A MYBBP1A SFXN1 CTPS1 ZNF280C HNRNPH1 MYO1C NPEPPS BBX COPG2 YTHDF2 EPB41L3 DDX21 YWHAZ PCBP2 GART UBE2M PUF60 PDIA6 MTDH DHX37 SF3B4 RBM39 DDX5 BAZ2A CPSF1 PRDX2 RUVBL1 RABL6 EIF5A GMPS SF3B6 EIF3I MAP1B TRIM28 SRSF7 XRCC5 ABCF1 APBB1 NAP1L1 RDX CDK11B RPS27A SLC16A1 SRPK1 SURF6 STMN1 STRAP DDX42 RPL17 STAU1 PABPC1 LDHA TRIP12 SUGP2 MSH6 BTF3 NOC4L CLTC AHSA1 DDX54 ATP1A1 NUP205 UTP23 WASHC2C JPT1 AIMP2 DHX29 GPATCH8 RFC2 SF3B1 PDLIM3 DCPH1 KIFBP NAT10 FLNC LIMD1 HSP90B1 FMC1 EZR CAND1 EIF4B H2AC20 CDK13 CDK12 HDLBP MSH2 GATAD2A DIS3 NSUN2 IPO7 RSBN1L HSPA9 RSL1D1 PSPC1 NUP50 SMARCB1 BUB3 AP3B1 TRAP1 EXOSC9 DNAJB1 SLC25A3 RBBP6 MDC1 TIMM50 REXO4 UPF1 NAP1L4 HDAC2 RPL13A POLR1F DDX18 PRDX6 UBAP2L AIMP1 RPL36A POLR1G IGF2BP3 CCT3 CPSF2 CSDE1 DHX57 ZC3HAV1 DYNC1H1 GCN1 JPT2 SMARCE1 TMA16 DHX30 ABCE1 KTN1 IGF2BP1 ANKRD11 EEF1A1 CENPV TAGLN2 PDLIM1 U2AF2 KRT10 GANAB PAICS SMC3 PDCD6IP TPD52L2 DDX50 PAK1IP1 PRDX1 PSMF1 SREK1 TARDBP RRP1B SND1 FLNA MCM6 EPS15L1 PRKDC COPA ALDH18A1 HCFC1 PRPF4 PHF2 MAPRE2 SRSF11 CSNK2B RBM17 DNAJC7 FBL SMARCD2 CEBPZ AKAP1 DNAJA2 MATR3 MYH10 PGAM5 SAFB IRAK1 HNRNPC ESYT1 SMARCC2 RPL11 PDLIM7 MACROH2A1 ELAVL1 DDX23 NOP56 EIF3G AFDN COPE CCDC124 PPAN DARS1 HACD3 USP42 SART1 NOP58 AP2A1 RBM25 RACK1 BTF3L4 MEPCE SRRM2 PCBP1 HNRNPF LARS1 DDX27 YWHAE TBL3 PPP1CC SRP72 SSRP1 BAZ1B SMARCA5 TEX10 TAF5 SMC1A PYCR2 HNRNPU RANGAP1 DDX3X U2SURP ASS1 MAP4 RPF1 THOC2 G3BP1 HSPA8 TOP2B GPATCH4 RIOK1 ABCF2 NACA EPB41L2 DHX15 RBM34 LUC7L3 ALB AHCTF1 SPTAN1 C1orf35 IRS4 NUMA1 PRP4K

Column: viruses-13-00377-s001.xlsx-Sorted_into_Groups-Unnamed_2
Caption: Click here for additional data file
Genes (101): PES1 RBM17 PUF60 RBBP7 RPS3A VDAC2 HSP90B1 EIF5A FBL MACROH2A1 RANBP2 OLA1 TLN1 DARS1 GPATCH4 NUP188 MDN1 ATP5MF GPATCH8 C1orf35 TMEM41B MB21D2 CSDE1 RPS18 SUGT1 RUVBL2 DCTN1 RBM25 NT5DC2 IGF2BP3 SMC3 RBM34 EIF4G1 YTHDF2 PDCD11 AP2A1 URB1 TARDBP LTV1 IRAK1 EIF2S3 AP3D1 ZC3HAV1 ARF4 STAU1 RBM14 ABCF1 PFKL LARS1 HSD17B12 LARP1 ATP5F1C HNRNPA0 NSFL1C HACD3 YBX1 RRBP1 NAP1L1 GNL2 HNRNPAB GATAD2A CSNK2A1 EIF4B YTHDC2 UBA1 NACA RPS7 EEF1G DHX30 PRKCA NUP214 TJP2 SF3B3 PRP4K G3BP1 NOC3L RBBP6 COPB2 HNRNPA1 NCLN RIF1 TRAP1 SRRM1 RPS26 SMARCA5 MYH9 STAU2 U2SURP ACSL3 DNAJC9 DHCR7 MRPL23 DKC1 PRPF8 EIF3D STRAP H1-10 ANXA2 HSPA9 ILKAP EIF5B

Column: viruses-13-00377-s001.xlsx-Sorted_into_Groups-Unnamed_7
Caption: Click here for additional data file
Genes (60): PSMC4 GMPS SFXN1 TUFM TOP2B DHX29 MAP4 RPL28 RPL17 SMC2 NUCLEOLIN XPO1 PDCD6IP FN1 SLC25A3 IQGAP1 RPL36 PHB1 ARF3 POLRMT MON2 SURF4 HUWE1 CBX3 CTPS1 BAZ1B CTTN H2BC15 PRPF6 PSMD3 NUP155 GTPBP4 STOML2 RPS13 CSE1L JUP HNRNPM ABCD3 DDX50 MTA2 CCT4 RPL30 RBM14 RPL32 GTF2I SMCHD1 RPS23 MCM7 RPL27 TUBGCP3 TRIM28 RPL21 SEC61A1 CAND1 EIF3G GNL3 DDX54 NAT10 GAPDH SF3B1

Column: viruses-13-00377-s001.xlsx-Sorted_into_Groups-Unnamed_12
Caption: Click here for additional data file
Genes (131): RPL27A RPL24 HSP90AB1 CCT8 H1-1 RPS11 TCP1 RPL3 RPL13 MCCC1 LDHA DRG1 HNRNPH1 ENO1 SFPQ HNRNPU SON HSPA5 ALDH18A1 PCCB DYNC1H1 EPRS1 EIF4A1 COPA RACK1 CCT3 CFL1 RPS16 RPS9 HNRNPK RPL4 PC RSL1D1 NONO RPS3 RPS24 CCT6A SND1 RPL19 MYBBP1A TSR1 H3C15 SUPT16H KRT9 RAN FTSJ3 UBAP2L RPL26 RPL23 SLC25A5 PKM CCT7 RPS27 HDLBP NOP2 PCBP2 PARP1 AHNAK RPL8 EEF2 FLNA NPM1 RPL10 RPS8 RPS4X RPS6 DDX5 TUBA1B VIM RPL31 DHX15 RPS15A H2AC4 RPL11 RPS27A PRKDC PHB2 DDX21 NOP56 RPL18A MYH10 CLTC KRT2 RPL7A RPS14 RPS2 KRT1 RPL6 IGF2BP1 RPL9 RRP12 TOP1 IRS4 XRCC5 CHERP FASN ALB KRT10 RPL22 H4C1 CDK1 RPL23A PCCA IMMT RPL5 RPL18 MAP1B NOP58 TCOF1 GCN1 EEF1A1 BMS1 NUMA1 PDLIM1 RRS1 RPL7 DHX9 DDX3X RPL13A TUBB RPL15 NUP205 CCT5 HSPA1A HNRNPF RPL14 EIF3A ATP5F1A HNRNPC ATAD3A TUBG1

Column: viruses-13-00377-s001.xlsx-Sorted_into_Groups-Unnamed_18
Caption: Click here for additional data file
Genes (107): BTF3L4 EDC3 SMARCD2 DNAJC7 LCOR YTHDF2 LARS1 PDCD6IP COPE MCM6 PDLIM5 HSP90B1 ETF1 PEG10 MYO1C MAPRE2 TARDBP AIMP1 IRAK1 COPG2 PDLIM3 GEMIN4 RPF1 EIF5A ATP1A1 RRP12 IGF2BP2 DHX57 USP42 CHD6 EIF3G EFL1 KIFBP DARS1 RDX ACTL6A PAK1IP1 AP2A1 NAE1 SLC1A5 CAND1 UQCRC1 SMC3 SLC16A1 MCM2 PDLIM7 MSH2 LARP1 XPOT HEATR1 ASS1 CCDC124 HDAC2 GART DNAJA2 LTV1 NDUFS7 DYNC1H1 IRS4 RPL10 DDX10 NUP205 PPAN PYCR2 KTN1 STAU1 GCN1 HNRNPF EZR PRKRA UBE2M DHX37 DCPH1 PSMC4 USP16 UPF1 SMC1A PHF2 FBL TBL3 IPO7 MSH6 EEF1G PCCA ATP5F1B GANAB IGF2BP3 ANKRD11 GPATCH8 TRIP12 NT5DC1 NAP1L4 DHX30 CTPS1 PSMD3 DDX23 AIMP2 SND1 ZNF512 SRPRA BBX YTHDC2 PSMF1 NPEPPS SLC25A3 GRWD1 SURF6

Column: viruses-13-00377-s001.xlsx-Sorted_into_Groups-Unnamed_23
Caption: Click here for additional data file
Genes (61): YWHAZ APBB1 ESYT1 MATR3 HACD3 NSUN2 NIFK USP39 SCAF1 UTP23 ERBIN RBM15 SUGP2 NUP50 STIP1 SF3B6 CPSF6 ABCE1 ACLY HCFC1 EIF3I MDC1 HNRNPA1 YWHAE TMPO HNRNPM CD2BP2 TRIM28 XRCC6 DDX42 NSFL1C U2SURP NUP153 LIMD1 TPD52L2 PHF3 PGAM5 EPB41L2 NUDT21 AKAP1 NOC4L PSPC1 EXOSC9 SAFB PTBP1 JPT2 HNRNPL POLR1F TAF5 SPTAN1 C1QBP MRE11 EIF2B4 SF3B4 STMN1 GMPS NOLC1 ZNF280C SART1 EPS15L1 PRPF4

Column: viruses-13-00377-s001.xlsx-Sorted_into_Groups-Unnamed_28
Caption: Click here for additional data file
Genes (186): SRSF1 DHX15 FMC1 HDLBP DHX29 HNRNPK SRPK1 GATAD2A EPB41L3 MEPCE PRKDC EIF4G1 KNOP1 RBM34 SURF4 PRKAR2A DDX50 ARL6IP4 RFC2 ABCF2 RUVBL1 RSBN1L LUC7L3 ALB DNAJB1 TOP2A DDX21 SFXN1 GNL3 WDR77 ANXA2 SMARCA4 KRT10 RRP1B CSNK2A1 EIF4B DDX17 RPL17 SLIT2 TOP2B PRDX1 ZC3HAV1 BAZ1B SNIP1 IGF2BP1 CPSF2 SMARCB1 MYH10 RPL18 STRAP NACA DNAJA1 PRP4K PAICS NAA40 NUP214 C1orf35 PCBP2 AFDN AP3D1 PCBP1 PPP1CC DDX54 DDX3X PABPC1 COPA WASHC2C UBAP2L PRDX6 SRSF11 CDK12 CENPV HNRNPH1 NUFIP2 COPG1 RBM25 BTF3 RPL23A CCT3 RANGAP1 NUMA1 MAP1B DDX18 SMARCC2 MTDH RBM39 ALDH18A1 RARS1 TAGLN2 SF3B1 TIMM50 ARID2 PARP1 ATP2A2 MED19 PDIA6 NOC3L PDLIM1 PUF60 GTPBP4 RBBP6 ABCD3 DDX5 MAP4 RPS27A RBM17 CHERP TEX10 FLNC HSPA8 RSL1D1 MYBBP1A AHSA1 HNRNPU XRCC5 BPTF MACROH2A1 REXO4 RPL27A NAT10 HNRNPC RPS15A CSNK2B RUVBL2 AP2M1 FLNA SRP72 AP3B1 EIF4A1 CDK13 SRRM1 RPL13A ATXN2L HP1BP3 RPL11 SREK1 RACK1 RABL6 NOP56 H2AC20 DDX24 NAP1L1 BUB3 CPSF1 SMARCE1 SERPINH1 SSRP1 THOC2 CSDE1 DDX27 LDHA RPL18A POLR1G H2BC18 GPATCH4 CDK11B SUPT16H PRPF19 SAP30BP CLTC NOP58 TAF6 BAZ2A ABCF1 TCOF1 PRDX2 SMARCC1 BRD7 WDR46 JPT1 CEBPZ DIS3 TMA16 RIOK1 HSPA9 G3BP1 TRAP1 RPS24 AHCTF1 ELAVL1 RPL36A SRRM2 U2AF2 SRSF7 EEF1A1 SMARCA5

Column: viruses-13-00377-s001.xlsx-Common_Lists-Capsid_BioID2; viruses-13-00377-s001.xlsx-Uniprot_Accession_Conversion-From
Caption: Click here for additional data file
Genes (18): LTV1 STAU1 DHX30 YTHDF2 YTHDC2 AP2A1 IRAK1 LARS1 LARP1 FBL EEF1G IGF2BP3 TARDBP DARS1 HSP90B1 SMC3 EIF5A GPATCH8

Column: viruses-13-00377-s001.xlsx-Common_Lists-Unnamed_3
Caption: Click here for additional data file
Genes (83): SRRM1 RBM17 MB21D2 CSDE1 DCTN1 EIF4G1 DHCR7 TJP2 NAP1L1 HSPA9 PRP4K URB1 OLA1 RIF1 MRPL23 RBM25 RPS26 HNRNPAB MDN1 STAU2 PES1 EIF3D PFKL HSD17B12 G3BP1 GPATCH4 ANXA2 SUGT1 SMARCA5 NOC3L PRKCA RPS3A NSFL1C COPB2 GNL2 RANBP2 PRPF8 GATAD2A STRAP DNAJC9 NUP188 ATP5MF PUF60 NCLN EIF4B ABCF1 NACA TRAP1 RUVBL2 PDCD11 RPS18 H1-10 VDAC2 NT5DC2 YBX1 ILKAP RBBP7 TLN1 MACROH2A1 ACSL3 RBBP6 NUP214 C1orf35 RPS7 AP3D1 SF3B3 MYH9 EIF5B HNRNPA0 ZC3HAV1 HACD3 ARF4 HNRNPA1 DKC1 CSNK2A1 ATP5F1C UBA1 TMEM41B RRBP1 RBM14 U2SURP EIF2S3 RBM34

Column: viruses-13-00377-s001.xlsx-Common_Lists-Unnamed_4
Caption: Click here for additional data file
Genes (89): SLC1A5 PDCD6IP EIF3G KIFBP DNAJC7 PDLIM3 SMC1A DNAJA2 PDLIM7 DDX10 RRP12 RPL10 CTPS1 CAND1 NAE1 MSH6 DHX57 GANAB EDC3 USP42 PRKRA RDX PSMD3 ZNF512 BTF3L4 NDUFS7 UBE2M CCDC124 ASS1 IGF2BP2 NT5DC1 SURF6 HEATR1 ACTL6A NPEPPS NUP205 UQCRC1 MSH2 MYO1C COPG2 PCCA MCM6 USP16 GART COPE DDX23 ANKRD11 EZR ETF1 DCPH1 GRWD1 IPO7 IRS4 GCN1 PEG10 PDLIM5 TRIP12 SLC16A1 BBX DHX37 XPOT PSMC4 HNRNPF PSMF1 MAPRE2 PAK1IP1 SLC25A3 ATP5F1B SND1 KTN1 NAP1L4 UPF1 HDAC2 TBL3 PYCR2 SMARCD2 MCM2 SRPRA DYNC1H1 CHD6 PPAN ATP1A1 AIMP2 LCOR EFL1 RPF1 AIMP1 PHF2 GEMIN4

Column: viruses-13-00377-s001.xlsx-Common_Lists-Unnamed_9
Caption: Click here for additional data file
Genes (57): RPS13 ARF3 RPL21 NUCLEOLIN RBM14 XPO1 POLRMT MAP4 CTPS1 TUBGCP3 SFXN1 GNL3 DDX50 RPL30 SMCHD1 CBX3 SEC61A1 TOP2B MON2 PRPF6 GTF2I HUWE1 RPL27 JUP NAT10 RPL28 SMC2 SF3B1 TUFM RPL17 PHB1 ABCD3 CTTN NUP155 FN1 DDX54 DHX29 MTA2 GAPDH CAND1 RPL36 PSMD3 SLC25A3 BAZ1B EIF3G RPS23 GTPBP4 H2BC15 PSMC4 IQGAP1 CCT4 PDCD6IP CSE1L STOML2 MCM7 RPL32 SURF4

Column: viruses-13-00377-s001.xlsx-Common_Lists-Unnamed_10
Caption: Click here for additional data file
Genes (58): ABCE1 NUDT21 HCFC1 MATR3 HACD3 AKAP1 TMPO NSFL1C PRPF4 SF3B4 TPD52L2 USP39 NIFK EPB41L2 HNRNPA1 SART1 ZNF280C RBM15 APBB1 SPTAN1 EIF3I ACLY YWHAE NUP153 NUP50 EXOSC9 EIF2B4 CPSF6 PTBP1 NSUN2 NOLC1 SAFB PSPC1 CD2BP2 YWHAZ SF3B6 PGAM5 STIP1 MRE11 LIMD1 MDC1 U2SURP DDX42 PHF3 TAF5 ESYT1 STMN1 ERBIN JPT2 SCAF1 UTP23 C1QBP EPS15L1 HNRNPL POLR1F XRCC6 NOC4L SUGP2

Column: viruses-13-00377-s001.xlsx-Common_Lists-NonSpecific
Caption: Click here for additional data file
Genes (46): RPS27A RPS15A HNRNPU XRCC5 PARP1 NOP58 MAP1B PCBP2 KRT10 HNRNPC NOP56 RPL11 PDLIM1 RACK1 RSL1D1 MYH10 CCT3 DHX15 HNRNPH1 RPL18 TCOF1 DDX21 RPL23A RPL18A PRKDC UBAP2L EIF4A1 ALB IGF2BP1 LDHA CLTC COPA ALDH18A1 RPL27A DDX3X NUMA1 HDLBP CHERP HNRNPK DDX5 RPL13A MYBBP1A FLNA EEF1A1 RPS24 SUPT16H

Column: viruses-13-00377-s001.xlsx-Common_Lists-Unnamed_14
Caption: Click here for additional data file
Genes (85): RPL13 FASN RPS2 ENO1 H1-1 RPS9 CCT5 RPL7 RPL3 RPS27 RPL19 DRG1 GCN1 TUBA1B PCCA KRT9 RPL8 IMMT HSPA1A CCT7 RAN SND1 MCCC1 PHB2 RPS4X CCT8 RRS1 RPL23 RPL4 H3C15 RPS11 HSP90AB1 RPL7A BMS1 RRP12 EEF2 RPS14 RPL14 NPM1 CFL1 PKM SFPQ HSPA5 RPL10 CDK1 TUBG1 ATP5F1A RPL5 CCT6A TSR1 AHNAK KRT1 RPL26 SLC25A5 FTSJ3 RPS16 NONO PCCB PC NOP2 KRT2 RPS6 EIF3A RPS8 TOP1 RPL6 H4C1 RPS3 DHX9 RPL22 RPL9 NUP205 TUBB IRS4 RPL24 TCP1 ATAD3A SON DYNC1H1 VIM RPL31 H2AC4 EPRS1 RPL15 HNRNPF

Column: viruses-13-00377-s001.xlsx-Common_Lists-Unnamed_15
Caption: Click here for additional data file
Genes (140): DNAJA1 MAP4 SURF4 REXO4 MEPCE DIS3 SMARCC1 FLNC CDK12 G3BP1 RABL6 PDIA6 GATAD2A GPATCH4 HP1BP3 TOP2A STRAP H2AC20 ABCF2 DNAJB1 TAGLN2 BRD7 CPSF2 WASHC2C AHCTF1 ABCF1 CPSF1 DHX29 MTDH SRSF11 EIF4G1 BAZ2A FMC1 SMARCB1 ZC3HAV1 SFXN1 SRSF7 DDX50 PAICS RBM25 SERPINH1 HSPA9 H2BC18 RBM17 PPP1CC DDX18 MACROH2A1 BPTF PRP4K ELAVL1 CDK13 DDX17 MED19 NUFIP2 JPT1 WDR46 LUC7L3 ARL6IP4 AHSA1 SAP30BP AP3B1 TAF6 PRDX2 CDK11B SRP72 SRRM2 CSNK2B DDX54 SNIP1 RANGAP1 CEBPZ PCBP1 NAA40 U2AF2 SMARCE1 CSDE1 PRPF19 RRP1B PRKAR2A ATP2A2 NUP214 SMARCA5 RBM34 BTF3 TRAP1 C1orf35 RBBP6 KNOP1 AFDN AP3D1 THOC2 DDX27 SF3B1 SRPK1 RBM39 RUVBL1 NAT10 RARS1 ATXN2L BAZ1B CSNK2A1 AP2M1 WDR77 DDX24 EIF4B ABCD3 GNL3 PABPC1 SRRM1 ANXA2 GTPBP4 NAP1L1 PRDX6 HSPA8 RPL17 EPB41L3 RUVBL2 SMARCA4 RIOK1 SRSF1 PUF60 RPL36A NOC3L NACA TIMM50 CENPV COPG1 RSBN1L ARID2 POLR1G TOP2B SSRP1 TEX10 SMARCC2 SLIT2 PRDX1 SREK1 TMA16 BUB3 RFC2
